Paper: PMC8923961
Source: Rummagene, which extracts columns of genes from supplementary tables. Genes are given as human symbols even where the study used another organism, and not in the table's order.

Column: v1.xml-Table_3-GeneSymbol
Genes (80): ADAM12 AFAP1 ANAPC1 ANTXR1 ARHGAP20 ARHGEF12 ATXN2 BCAS3 BTBD3 CAPZA1 CAV2 CDH11 CLIC5 COL4A1 COL8A2 CPXM1 DLL1 EMCN ETS1 EXOC2 FANCA FERMT2 FMNL2 FNDC3B FOXC1 GAB2 GAS7 GLIS3 GMDS HHEX HLA-DQA1 IGF1 IL34 KALRN KBTBD8 KLF5 LIN28B LMO4 LMO7 LMX1B LPP MAFB MCPH1 MFRP MKI67 NPAS2 NSF OXR1 PARD3B PCSK5 PDE7B PKIA PLEKHA7 PTPN1 PTPRR RARB RUNX2 SCAMP1 SEMA3C SEMA3F SIX3 SOS2 SYN3 SYT13 TCF7L2 TFEC TLL1 TMCO1 TMEM119 TMEM181 TNS1 TNXB TRIOBP TSPAN18 TXNRD2 UBIAD1 VEGFC WNT3 ZNF516 ZNF652
